Paper: PMC6850038
Source: Rummagene, which extracts columns of genes from supplementary tables. Genes are given as human symbols even where the study used another organism, and not in the table's order.

Column: STEM-37-1083-s001.docx-0-Common_genes
Caption: Appendix S1: Supplementary Information  Click here for additional data file
Genes (43): MARCHF9, CEMIP, LMCD1, MAMDC4, OLFML3, MEX3B, IGFBP2, MFSD6, MAMLD1, NRCAM, ARFGEF3, KCNK15, IGF1R, PPP1R14C, IGF1, MAP2, MMP3, IL18R1, PAQR4, PANX1, LEP, KCNG1, INHBB, NRP2, OXTR, HSPB7, LAMA5, IGF2, MSC, ICAM1, LEPR, PODN, PALM2AKAP2, HTRA3, LFNG, MME, NOX4, PMEPA1, NOG, PRELP, KLHL13, JAM2, KIF26B

Column: STEM-37-1083-s001.docx-0-Common_genes_1
Caption: Appendix S1: Supplementary Information  Click here for additional data file
Genes (33): NPTX1, KYNU, PLA2G5, SCN2A, PLAT, PDE9A, KIFC1, MYH15, PSCA, LRRC17, RARB, NDP, MLC1, PYGB, ROBO4, NCAPG, LOXL4, CAVIN2, KIAA1755, MYCT1, NBPF10, KL, RDH5, LXN, PRR11, POGLUT2, LMO2, NTSR1, PHYHIP, POU2F2, PCOLCE2, PRKG2, SCUBE3

Column: STEM-37-1083-s001.docx-0-Common_genes_2
Caption: Appendix S1: Supplementary Information  Click here for additional data file
Genes (26): SPON2, SPINT2, TENM3, SORBS1, TNS1, RSPO3, TENM2, TRIB3, TMEM47, RAMP1, SPINT1, RRAD, SPTBN2, TMEM59L, SOCS2, SPON1, WDR76, PTGDS, SLC6A9, UPP1, TSPAN2, RRAGD, TET3, SOD3, TRPC6, TM4SF20

Column: STEM-37-1083-s001.docx-0-Common_genes_3
Caption: Appendix S1: Supplementary Information  Click here for additional data file
Genes (17): TOP2A, TK1, SHCBP1, TOX2, TRABD2A, ZG16B, TTN, SPC24, VNN1, TSGA10IP, TRIOBP, TNFRSF1B, SNCG, SERPIND1, UBE2C, TM4SF18, TNFSF4
